Source: Rummagene, which extracts columns of genes from supplementary tables. Genes are given as human symbols even where the study used another organism, and not in the table's order.

Genes (1770): A4GALT AACS AASDH ABCA5 ABCA7 ABCB1 ABCB8 ABCB9 ABCC3 ABCC4 ABCC5 ABCC6 ABCG1 ABHD13 ABHD14A ABHD5 ABHD8 ABLIM3 ABTB2 ACAD11 ACAP2 ACAP3 ACAT1 ACAT2 ACO1 ACOD1 ACOT7 ACOX2 ACP2 ACP5 ACSL1 ACTG1 ACTN1 ACVR1B ACVRL1 ADAM28 ADAMDEC1 ADAMTS14 ADAMTS4 ADAMTSL4 ADAR ADAT2 ADCK1 ADCY3 ADGRE3 ADGRG2 ADGRG3 ADGRG6 ADGRL1 ADISSP ADORA2A ADPGK ADRB2 AFAP1L1 AFDN AGBL2 AGFG2 AGTRAP AHCY AHNAK AHR AIFM2 AIFM3 AK4 AKAP3 AKAP6 AKAP9 AKT1S1 ALDH18A1 ALDH1B1 ALDH2 ALDH4A1 ALDH7A1 ALG10 ALG10B ALG8 ALK ALPK1 AMBRA1 AMDHD2 AMFR AMPD3 ANAPC15 ANAPC5 ANGEL1 ANKLE1 ANKRD12 ANKRD29 ANLN ANXA2 AOAH AOX1 AP1B1 AP1S3 AP2A2 AP3B2 AP3S2 APBA3 APEX1 APH1B APOBEC3D APOBEC3G APOC1 APOL1 APOL3 APOL6 AQP9 ARAP2 ARFIP2 ARHGAP25 ARHGEF10 ARHGEF10L ARHGEF11 ARHGEF2 ARID1A ARID2 ARID3B ARID4B ARID5B ARL11 ARL13B ARMC2 ARRDC3 ARSB ASH1L ASIC1 ASIC3 ASPHD2 ASPNAT ASRGL1 ASTN2 ASXL2 ATAD2B ATAD3B ATF5 ATG2A ATOX1 ATP11B ATP11C ATP1B1 ATP2A3 ATP5F1D ATP5MC1 ATP5MC2 ATP6V0D2 ATP6V0E2 ATP6V1H ATP8A1 ATP8B1 ATP9B ATXN10 ATXN7 ATXN7L1 AZI2 AZIN1 B2M B3GNT2 B4GALT1 B4GALT2 BACC1 BACE1 BACH1 BAG2 BAIAP2 BAMBI BATF2 BATF3 BAZ1A BAZ2B BBS12 BBX BCAM BCAT2 BCL2L11 BCL3 BCL6 BCL9L BCORL1 BEST1 BHLHE41 BIN1 BIRC3 BLVRB BMAL2 BMP2K BNC2 BOD1L1 BRCA2 BRD10 BST1 BTBD8 BTF3 BTG3 BTN2A1 BZW2 C11orf86 C12orf60 C16orf86 C1QTNF1 C1RL C1orf122 C21orf91 C3 C3orf18 C3orf70 C9orf72 CA12 CAB39 CACNB3 CACUL1 CAD CALCRL CALM2 CALR CAMKK1 CAPN2 CARNS1 CARS2 CASP5 CASP7 CASS4 CASZ1 CAV1 CAVIN1 CBFA2T3 CBL CBLN3 CBX6 CC2D2A CCDC159 CCDC167 CCDC57 CCDC69 CCDC71L CCDC78 CCDC82 CCM2L CCN1 CCNDBP1 CCPG1 CCR7 CCSER1 CD151 CD163L1 CD180 CD1D CD200R1 CD22 CD226 CD274 CD300A CD300E CD300LF CD320 CD36 CD38 CD40 CD44 CD48 CD55 CD7 CD70 CD80 CD82 CD9 CDC14A CDC20 CDC42EP3 CDC42SE1 CDC42SE2 CDC6 CDCA7L CDIP1 CDK19 CDK20 CDKN2D CDR2 CDR2L CDYL2 CEBPA CEBPE CECR2 CELSR2 CEP120 CEP135 CEP170 CEP19 CEP192 CEP350 CEP68 CFAP119 CFAP161 CFAP251 CFAP418 CFLAR CFP CGAS CH25H CHAC1 CHCHD10 CHCHD6 CHD6 CHDH CHI3L2 CHID1 CHML CHMP5 CHST11 CHST13 CHST2 CIMAP1B CISD2 CISH CITED2 CLDN7 CLEC12A CLEC1A CLEC4A CLEC4E CLEC6A CLMN CLN6 CLN8 CLYBL CMBL CMKLR1 CMPK2 CMTM6 CMTR1 CNKSR3 CNN2 CNOT10 CNR1 COMMD6 COPS9 COQ4 COTL1 COX20 COXFA4L3 CP CPAMD8 CPD CPED1 CPM CPSF2 CPVL CPXM1 CREBRF CREG1 CRHBP CRKL CRTC2 CRTC3 CRYBB1 CSF2RA CSF2RB CSF3 CSGALNACT1 CSGALNACT2 CSPG4 CSRP1 CSTA CTBS CTNNBIP1 CTSH CTSS CTSV CUL1 CWF19L2 CXCL1 CXCL16 CXCL2 CXCL3 CXCL5 CXCL6 CXCL8 CXCR5 CYB561A3 CYB5A CYB5D1 CYBB CYLD CYP1B1 CYP27B1 CYP2S1 CYP2U1 CYRIA CYTH1 CYTIP D2HGDH DACT1 DAP DAPK1 DAPK2 DAPP1 DBP DCAF4 DCLK2 DCLRE1C DCP2 DCPH1 DCUN1D1 DCUN1D3 DDIT4L DDX1 DDX49 DDX59 DDX60 DECR2 DENND1B DENND1C DENND3 DENND5A DENND6B DEPP1 DEPTOR DGAT2 DHCR24 DHFR DHRS9 DHX58 DIAPH3 DICER1 DIP2B DIRAS1 DLEU7 DMD DMXL1 DMXL2 DNAAF1 DNAJC6 DNM1 DOCK4 DPCD DPYD DRC7 DSC2 DSE DSTN DTWD2 DTX2 DTX3L DUSP6 DUT DYRK4 E2F8 EARS2 EBI3 EBPL ECHDC3 ECHS1 EDA EDEM1 EDEM2 EEF1A1 EEF1A2 EEF1AKMT3 EEF1B2 EEF1D EEF2 EEPD1 EFNB1 EFNB2 EGLN1 EHBP1L1 EHD2 EIF1B EIF2A EIF2AK2 EIF3C EIF3F EIF3K EIF3L ELFN2 ELL2 ELMO2 ELOVL7 EML2 EML4 EMSY ENC1 ENDOD1 ENPP2 ENTPD1 EOGT EPB41L3 EPDR1 EPHA4 EPS8 EPS8L1 EPSTI1 ERC1 ERCC2 ERCC4 EREG ERP29 ESYT3 ETS2 EXOC5 EXT1 EXTL2 EZR F11R F13A1 FADS2 FAM111B FAM117A FAM117B FAM168A FAM216A FAM53B FAS FASN FAXDC2 FBLIM1 FBLN5 FBN2 FBXL20 FBXL4 FBXL5 FBXO48 FBXO6 FBXW9 FCAMR FDX1 FFAR4 FGF5 FGFBP3 FHL1 FIS1 FKBP5 FKBP7 FLOT2 FLVCR2 FMNL3 FN1 FNDC10 FNDC3B FOLR2 FOS FOXN2 FOXRED2 FPR2 FRMD6 FRYL FSD1L FSTL3 FTH1 FUT4 FUT7 FXN FXYD6 FZD4 G0S2 GADD45G GAL3ST4 GALM GALNS GALNT10 GALNT14 GALNT3 GAMT GAS2L3 GAS6 GATM GBP2 GBP4 GBP5 GCC2 GCH1 GCLC GCNA GCNT1 GCNT4 GCSH GFPT2 GFUS GGA2 GGCT GGT5 GGTA1 GHRL GIMAP1 GIMAP4 GIMAP8 GINM1 GINS1 GJB2 GK GK5 GLCCI1 GLCE GLG1 GLIPR1 GLIPR2 GLRX GLUL GM2A GMDS GMIP GNA12 GNAQ GNG12 GNG7 GNPDA1 GNS GPATCH4 GPATCH8 GPBP1 GPC1 GPD1L GPD2 GPR107 GPR132 GPR137 GPR141 GPR34 GPR65 GPR84 GPRC5A GPRC5B GPRIN3 GPSM1 GPSM3 GRAMD1A GRAMD2B GRB2 GREB1 GRHPR GRINA GRIP1 GRK5 GRK6 GRWD1 GSAP GSDMA GSTK1 GTPBP2 GTSE1 H1-0 H1-10 H1-2 H2AC11 H2AC6 H2AJ H2BC11 H2BC12 H2BC21 H2BC5 H3C4 H4C16 H4C8 H6PD HABP4 HADH HAGHL HARBI1 HBP1 HCK HCN2 HDHD3 HECA HEG1 HELB HELLS HERC1 HERC5 HERC6 HFE HGF HHEX HIBCH HIF1A HIP1 HIP1R HIPK1 HIVEP1 HK2 HLA-A HLA-B HLA-C HLA-DQA1 HLA-E HLA-F HLX HMCN1 HMOX2 HNRNPA1 HOMER3 HOMEZ HOOK3 HPCAL1 HPGDS HPS5 HS3ST2 HS3ST3A1 HS3ST3B1 HSPA2 HSPB1 HSPBP1 HSPD1 HSPE1 HTRA1 HVCN1 ICAM1 IDO1 IDO2 IER3 IER5 IFI27 IFI44L IFI6 IFIH1 IFIT2 IFIT3 IFIT5 IFITM1 IFITM10 IFITM2 IFITM3 IFNAR1 IFNAR2 IFNGR1 IFNGR2 IGF1 IGFN1 IGSF6 IKBIP IKBKE IKZF1 IL10RA IL10RB IL13RA1 IL15 IL15RA IL16 IL17RA IL18BP IL1A IL1B IL23A IL2RA IL2RG IL32 IL3RA IL4I1 IL4R IL6 IL6ST IL7R IMPDH2 INA INPP4B INPP5A INSIG2 IPCEF1 IPMK IRAK3 IRF1 IRF2 IRF6 IRF7 ISCU ISOC2 ISYNA1 ITGA4 ITGAD ITGB1BP1 ITGB3 ITGB8 ITM2C ITPA ITPR1 ITPR3 ITPRIPL2 ITSN1 JADE1 JAK1 JAK3 JMJD7-PLA2G4B JPH4 JRK KAT2A KAT6A KATNA1 KAZN KBTBD2 KCNA1 KCNAB2 KCNE1 KCNE5 KCNJ10 KCNJ2 KCNJ5 KCTD18 KDELR2 KDM2A KDM5A KDM7A KHK KIAA0040 KIAA0513 KIAA1958 KIF20A KIF27 KL KLF6 KLF9 KLHDC7B KLHL28 KLHL5 KLRG1 KMO KPTN KREMEN1 KRT10 KRT80 KSR1 KYNU LAD1 LAMA2 LAMA5 LAMB3 LAMP3 LANCL2 LBH LCORL LDHB LGALS3 LGALS9 LGI2 LGMN LGR4 LHX2 LILRB4 LIMA1 LIMK2 LIN54 LIPA LMBRD2 LMNA LMNTD2 LMO7 LMTK2 LNPEP LONRF1 LPAR1 LPAR6 LRATD2 LRCH3 LRG1 LRIF1 LRP10 LRP12 LRRC17 LRRC32 LRRC56 LRRC61 LRRCC1 LRRK2 LSM6 LSM7 LY6E LY75 LYN LYNX1 LYPLA2 LYRM1 LYSMD2 LYST LYVE1 LYZ MACROD1 MAN1C1 MANBA MANF MAOA MAP10 MAP1LC3A MAP1LC3C MAP3K14 MAP3K4 MAP7D3 MAPK12 MAPRE2 MARF1 MASTL MBD2 MBD4 MBNL3 MBOAT1 MCM10 MCM6 MCOLN1 MCOLN2 MCTP1 ME1 ME3 MECR MEF2C MEFV MEGF9 MEI1 METAP1D METRN MEX3B MFGE8 MFNG MFSD2A MGA MGMT MGST2 MICOS13 MIER1 MINDY2 MINK1 MLC1 MMAB MMP14 MMP25 MMP7 MNMIP1 MOB1A MOB1B MORC3 MR1 MREG MRPL23 MRPL24 MRPL3 MRPL48 MRPS25 MRPS27 MRTFB MS4A6A MS4A7 MSR1 MSTO1 MT-ATP6 MT-ATP8 MT-CO3 MT-CYB MT-ND1 MT-ND2 MT-ND3 MT-ND4 MT-ND4L MT-ND6 MT1F MT1G MT1H MT2A MTCL1 MTF1 MTMR3 MTMR6 MTSS2 MUCL1 MX1 MX2 MXD1 MXD4 MYBL2 MYBPC3 MYCL MYD88 MYH11 MYO10 MYO1D MYO1G MYO7A MYOM1 MYPOP N4BP1 N4BP2 N4BP2L1 NADK NAGS NAMPT NAXE NBN NBPF10 NBPF19 NBPF20 NBPF26 NBR1 NCF1 NCK1 NCOA1 NCOA3 NDRG1 NDUFA12 NDUFAF2 NDUFAF8 NDUFB2 NECAP2 NECTIN2 NEFM NEK8 NEK9 NEMP2 NES NF1 NFAM1 NFAT5 NFATC2 NFE2L2 NFE2L3 NFIA NFKB2 NFKBIA NFKBIE NFKBIZ NHERF2 NHLRC3 NHP2 NHS NINJ1 NIPBL NIPSNAP1 NKG7 NLE1 NLN NLRC4 NLRC5 NLRP3 NME1 NME4 NME8 NMI NOD1 NOD2 NOL6 NOTCH3 NPDC1 NPM1 NPM3 NPTN NR1H3 NR2C2 NR3C1 NRARP NREP NRGN NRL NRN1 NSA2 NSD3 NSF NSUN3 NSUN7 NT5DC2 NT5DC3 NTHL1 NUAK2 NUB1 NUCB2 NUDT1 NUP58 NUP62 NUP98 NUTF2 NXT2 OAS1 OAS2 OAZ2 OGFRL1 OLFML3 OLR1 OPTN ORM1 OSBPL11 OSBPL3 OSGIN2 OSTC P2RX7 P2RY2 P3H2 P4HA1 PABIR3 PABPC4 PADI2 PANX2 PAPLN PAPOLG PAQR6 PARP12 PARP14 PARP9 PATL2 PC PCDHGC3 PCED1B PCLAF PCNX1 PCSK5 PCYT2 PDCD1LG2 PDE4B PDE4DIP PDE6D PDE9A PDHX PDIA4 PDIA5 PDIA6 PDZD7 PELI3 PER3 PFAS PGAP3 PGBD5 PGD PHB1 PHC3 PHF1 PHF2 PHF21A PHIP PHLDB1 PIAS1 PICALM PIEZO1 PIK3CB PILRA PITHD1 PITPNM2 PIWIL4 PKD1L1 PKD2 PKP4 PLA2G15 PLA2G4C PLA2G7 PLAGL2 PLB1 PLCB2 PLCD3 PLCH1 PLCL1 PLCXD1 PLD1 PLD2 PLEKHA6 PLEKHF2 PLEKHG4 PLEKHM3 PLPP4 PLSCR1 PMM2 PMP22 PMPCA PMVK PNKD PNRC1 PODXL PODXL2 POLD2 POLD3 POLE4 POLK POLR2L POMZP3 PON2 POU2F1 POU3F1 POU6F1 PPARA PPBP PPFIBP2 PPIB PPM1K PPP1R18 PPP1R1A PPP1R3G PPP2R3A PPP3CC PPP4R2 PRADC1 PRAM1 PRDM1 PRDM6 PRELID3A PRICKLE3 PRKAA1 PRKACB PRKAR1B PRKCD PRR22 PRSS23 PSD3 PSEN1 PSMA6 PSME2 PSTPIP2 PTAFR PTBP3 PTCRA PTEN PTGER2 PTGER4 PTGES PTGIR PTGS2 PTPN1 PTPN12 PTPN2 PTPN9 PTPRC PTPRE PTPRJ PTRHD1 PVALB PYCR1 PYCR3 PYGM QPRT QSOX1 QTRT1 RAB13 RAB24 RAB27A RAB37 RAB3A RAB40B RAB42 RAB4B RAB8B RABEPK RAC3 RACK1 RAP1B RAP2C RARG RASA2 RASGRF1 RASGRP1 RASL10A RASL11A RASSF4 RASSF8 RB1CC1 RBFA RBM47 RBPJ RCC1 RCN3 RCSD1 RCVRN RDH10 REEP6 RELA RELB RELL1 REPIN1 RESF1 RETN REXO2 RFFL RFTN1 RFX2 RFX8 RGL3 RGS10 RHBDD2 RHBDF2 RHEBL1 RHOB RHOBTB1 RHOH RICTOR RIGI RILPL2 RIN2 RIPK2 RIPK3 RMC1 RNASET2 RND1 RNF125 RNF141 RNF144B RNF166 RNF169 RNF19B RNF213 RNF24 RNH1 ROBO1 RORA RPGR RPL10A RPL11 RPL12 RPL13 RPL13A RPL14 RPL15 RPL18 RPL18A RPL19 RPL21 RPL22 RPL23 RPL23A RPL24 RPL26 RPL27 RPL27A RPL29 RPL3 RPL30 RPL31 RPL32 RPL34 RPL35 RPL35A RPL37 RPL37A RPL38 RPL39 RPL4 RPL5 RPL6 RPL7 RPL7A RPL8 RPL9 RPLP0 RPLP1 RPLP2 RPP40 RPS10 RPS12 RPS13 RPS14 RPS15 RPS15A RPS18 RPS19 RPS2 RPS21 RPS23 RPS24 RPS26 RPS27A RPS28 RPS3 RPS3A RPS4X RPS4Y1 RPS5 RPS6 RPS6KA1 RPS6KA3 RPS6KL1 RPS7 RPS8 RPSA RSBN1 RSF1 RSU1 RTL5 RTN4R RTP4 RUBCN RUSF1 S100A12 S100A2 S100A8 SAMD11 SAMD4A SAMD8 SAMD9 SAMD9L SAMSN1 SAMTOR SAPCD2 SAT1 SAV1 SBF2 SBNO2 SCAMP5 SCARB1 SCFD2 SCG3 SCNN1D SCYL2 SDF2L1 SEC13 SEC16A SEC22B SECISBP2L SECTM1 SEL1L3 SELENOP SEMA4B SEMA4D SENP1 SERPINA1 SERPINB9 SERPINE2 SERPINF2 SESN2 SESTD1 SETDB2 SFR1 SGCG SGK1 SGMS2 SGPP1 SGPP2 SH2D3C SH3BP1 SH3BP4 SH3PXD2B SHB SHMT1 SIGLEC10 SIK2 SIK3 SIN3A SIPA1L1 SIRPA SIRPB2 SIX5 SLA SLAMF1 SLAMF7 SLAMF8 SLC11A1 SLC15A3 SLC1A2 SLC1A3 SLC25A28 SLC25A37 SLC25A40 SLC25A5 SLC25A6 SLC26A11 SLC27A5 SLC2A6 SLC31A2 SLC35E3 SLC36A4 SLC37A1 SLC37A2 SLC37A3 SLC38A6 SLC38A9 SLC39A10 SLC39A8 SLC40A1 SLC41A2 SLC43A1 SLC43A2 SLC44A1 SLC46A1 SLC49A4 SLC6A17 SLC6A7 SLC71A1 SLC7A11 SLC8A1 SLCO3A1 SLFN5 SLIT3 SLU7 SLX4IP SMAD3 SMAP2 SMCHD1 SMCO4 SMPD2 SMPDL3A SMS SMYD3 SMYD5 SNAI3 SND1 SNX10 SNX13 SNX18 SNX20 SOAT1 SOCS1 SOCS2 SOCS3 SOD2 SORBS3 SOWAHC SOX12 SP100 SP110 SP4 SPATA13 SPATA25 SPATC1L SPG11 SPINT2 SPON2 SPPL2A SPRED1 SPRY1 SPTAN1 SPTBN1 SPTBN4 SQSTM1 SRGAP2 SRGAP3 SRGN SRI SRM SRPRB SSC5D SSR3 SSX2IP ST3GAL2 ST6GAL1 ST6GALNAC2 ST8SIA4 STAB1 STAG2 STARD10 STARD5 STARD9 STAT1 STAT2 STAT4 STAT5A STK17A STK32B STK4 STMN1 STOM STON2 STX11 STX17 SUCNR1 SUSD6 SYNGR1 SYT17 SYT6 TANC1 TANK TAP1 TAPBP TBC1D10A TBC1D30 TBC1D8 TBC1D9 TBCE TBK1 TBL1X TCF4 TCP11L1 TCP11L2 TDRD7 TECR TENT5C TFB2M TFEC TFPI TGFA TGFB2 TGFBR2 TGM2 THEM4 THEM6 THEMIS2 THNSL2 THRA TIFA TIFAB TIMM13 TIMP2 TK1 TLN2 TLR1 TLR2 TLR7 TLR8 TM9SF4 TMCC3 TMED3 TMEM106A TMEM120B TMEM131L TMEM138 TMEM150B TMEM158 TMEM160 TMEM165 TMEM170B TMEM176A TMEM176B TMEM205 TMEM217 TMEM229B TMEM273 TMEM37 TMEM63A TMEM71 TMEM74B TMEM88 TMIGD3 TMOD2 TMPRSS13 TNC TNFAIP3 TNFAIP6 TNFAIP8 TNFSF13 TNFSF13B TNFSF9 TNIK TNIP1 TNIP3 TNNI2 TNS3 TOMM5 TP53I3 TPD52 TPK1 TPM1 TPM2 TPPP TRADD TRAFD1 TRAM2 TRANK1 TRAP1 TRAPPC2L TREM1 TREM2 TREML1 TREML4 TRIM21 TRIM22 TRIM25 TRIM33 TRIM38 TRIM58 TRIM69 TRIP10 TRIP11 TRIP6 TRMT1 TRMT1L TRNP1 TRPA1 TRPC4AP TRUB2 TSFM TSLIG3A TSPAN3 TSPAN33 TSPO TSPYL5 TTBK2 TTC27 TTL TUBA1A TUBA1B TUBA4A TUBB2A TUBB2B TUBB3 TUBB6 TUFT1 TWSG1 TXLNB TXN TXN2 TXNDC5 TYK2 TYMP TYMS TYRO3 UBA52 UBE2D1 UBE2W UBE3D UBFD1 UBXN2B UBXN7 UBXN8 UCHL1 UCHL3 UGP2 ULBP2 ULBP3 ULK2 ULK3 UNC119 UNC13D UPB1 UQCC5 UQCRH UROS USB1 USE1 USF3 USP13 USP15 USP32 USP6NL UVRAG UXS1 VARS1 VAV1 VCAN VDR VILL VMA22 VNN1 VPS37C VPS8 VRK2 VSIG10L WARS2 WASHC4 WBP11 WBP1L WDR18 WIPI1 WNT5A WTAP XAF1 XRN1 YBX1 YIF1A YPEL2 ZBED6 ZBTB10 ZBTB37 ZBTB46 ZBTB7B ZC3H12A ZC3H6 ZDHHC11 ZDHHC18 ZEB2 ZFAND4 ZFHX2 ZHX3 ZKSCAN1 ZMIZ2 ZMYND15 ZMYND8 ZNF217 ZNF230 ZNF281 ZNF318 ZNF319 ZNF367 ZNF428 ZNF462 ZNF621 ZNF654 ZNF687 ZNF703 ZNF704 ZNF789 ZNF808 ZNRF2 ZP3 ZSCAN16 ZSCAN20 ZSWIM4
Column: ncomms15013-s2.xlsx-SupplementaryData1-Unnamed_5
Caption: Supplementary Data 1Genes differentially expressed due to Chlamydia infection and identified in both KOLF2 iPSC-derived macrophages and human monocyte-derived macrophages

Genes (903): ABHD17C ABI3BP ABTB3 ACOD1 ACOX2 ACP3 ACSL6 ACTBL2 ACTL6B ADAM11 ADAM12 ADAMDEC1 ADAMTS3 ADAMTS9 ADCY1 ADGRA2 ADGRA3 ADGRB2 ADGRG6 AFAP1L2 AIF1L ALDH1B1 ALDH1L2 ALG10B ALX1 ALX3 ALX4 AMER2 AMOT AMPH ANGPTL4 ANK3 ANKRD1 ANKRD13B ANO9 ANOS1 APCDD1L APOBEC3A APOBEC3H APOL1 APOL3 ARHGAP29 ARHGDIG ARHGEF4 ARK2C ARL10 ARMH4 ARNT2 ARSI ARSJ ASIC1 ASPHD1 ASPM ASS1 ATL1 ATP1B2 ATP2B2 ATP8B1 AURKB B3GAT1 B4GALNT4 BACH2 BAIAP2L1 BAMBI BATF2 BCAS4 BDKRB1 BIRC5 BMP1 BMP6 BMP7 BNC1 BOC BOK BRINP1 BRSK2 BST2 BTF3 BUB1B C11orf21 C11orf86 C1S C1orf226 C2orf72 C3orf52 C6orf141 CABP7 CACHD1 CACNA1A CACNG7 CADM2 CADPS CALB2 CAMK2A CAMK4 CAMKV CARD10 CASQ1 CCDC102B CCDC152 CCDC8 CCDC85C CCL13 CCL8 CCN4 CCNB1 CCR7 CD101 CD163L1 CD1C CD200 CD22 CD300LB CD37 CD93 CDC20 CDC25C CDCA2 CDCA7 CDH10 CDH11 CDH23 CDH3 CDH6 CDHR1 CDK5R1 CDK5R2 CDT1 CEACAM1 CELF3 CELF5 CEMIP CENPF CENPV CFAP46 CFI CHCHD2 CHD5 CHL1 CHN1 CHRDL1 CHRM2 CHRNA3 CHST1 CIITA CLDN6 CLEC17A CLSPN CLSTN2 CLVS2 CMKLR2 CMPK2 CNIH2 CNN1 CNN3 CNTFR CNTN1 CNTNAP2 COL11A1 COL12A1 COL14A1 COL18A1 COL1A1 COL1A2 COL24A1 COL27A1 COL3A1 COL4A5 COL4A6 COL5A1 COL5A3 COL6A3 COL8A1 COL9A3 CP CPA3 CPA4 CPB1 CPE CPLX2 CPNE5 CPT1C CR1 CR1L CRABP2 CRB2 CREB3L1 CRISPLD1 CRISPLD2 CRLF1 CRMP1 CRX CSDC2 CSRNP3 CST2 CST5 CST7 CTHRC1 CTNNA2 CTXN1 CXCL11 CXCL14 CXCL6 CYP24A1 CYP26A1 CYP27B1 DAAM2 DAB1 DACT1 DACT3 DCBLD2 DCHS1 DCLK1 DCLK2 DCX DENND11 DEPDC1B DES DHODH DIO2 DKK1 DKK3 DLGAP5 DLK1 DMD DNAAF1 DNAJA4 DNM3 DOCK9 DPP6 DPYSL3 DPYSL4 DPYSL5 DRAXIN DRD4 DRP2 EBF1 EBF4 ECEL1 ECM1 EDNRB EEF1A2 EFEMP1 EFNA2 EFNB2 EFNB3 EFR3B EGF EGFLAM EGLN3 ELAPOR2 ELFN2 ELOVL2 EMB EMILIN1 ENDOD1 ENPP1 EPHA3 EPHA4 ERBB4 EREG ERVH48-1 ESM1 EXTL1 F13A1 F2R F2RL1 F3 FAM117B FAM131B FAM13C FAM171A1 FAM171A2 FAM184A FBLN1 FBXL16 FCMR FCN1 FERMT1 FGF2 FGF7 FHL2 FHOD3 FIBCD1 FIGN FKBP7 FLT1 FNDC4 FOXC1 FOXD2 FOXG1 FPGT FRAS1 FRMD5 FRMPD3 FRRS1L FUT7 GABRA5 GABRB3 GAL GALNT17 GALNT5 GAP43 GATM GBP1 GCNT4 GDF11 GDF6 GDPD5 GFRA1 GFRA2 GINS2 GLDC GLI3 GLIS3 GMPR GNA14 GNAL GNG3 GNG4 GPC1 GPC6 GPM6A GPM6B GPR150 GPR37 GPR87 GPRC5B GPX3 GREB1L GRIA1 GRIA2 GRIA3 GRIK2 GRIK5 GRIN2B GRIP1 GTSE1 GULP1 GYG2 H1-0 H2AC6 H2BC11 H2BC4 H2BC5 H3C4 H4C8 HAND2 HAPLN1 HAS1 HAS2 HCN4 HDC HEG1 HELZ2 HERC5 HERC6 HES6 HESX1 HIF3A HIVEP3 HLA-DPA1 HLA-DQA1 HLA-DRB1 HMCN1 HNRNPA1L3 HOXA10 HOXA3 HOXA9 HOXB3 HOXB5 HOXB6 HOXB8 HS3ST2 HSH2D HSPA2 HSPG2 HTRA3 HYI ID4 IDO1 IFI27 IFI35 IFI44 IFI6 IFIH1 IFIT1 IFIT2 IFIT3 IFITM1 IFITM3 IFNE IGF1R IGFBP5 IGLON5 IGSF21 IGSF9 IGSF9B IL11 IL17RD IL1RN IL2RB IMPG2 INPP5J INSM1 IRF7 ISG15 ISG20 ISLR2 ITGA11 ITGA4 ITGB4 ITGB7 ITGBL1 JAM3 JAML JPH1 JPH2 JPH4 KALRN KCNA6 KCNJ9 KCNK1 KCNK3 KCNQ2 KDELR3 KDR KIAA1217 KIF14 KIF18A KIF18B KIF1A KIF20A KIF21A KIF26A KIF26B KIF4A KIF5A KIF5C KIRREL1 KIT KLF12 KLF15 KLHDC7B KLHL13 KLHL4 KNL1 KRT18 KRT19 KRT7 KRT8 KRT80 KRT81 LAYN LBH LBP LDB3 LGALS3BP LHX2 LHX6 LIPG LIX1 LMCD1 LMO3 LMOD1 LONRF2 LOXL1 LOXL4 LRATD1 LRATD2 LRRC15 LRRC4B LRRN1 LRRN2 LRRN4 LRRTM1 LRRTM2 LSAMP LSR LUM LY6E LYG1 LYNX1 LZTS1 MAB21L2 MAD2L1 MAMDC2 MAP1B MAP2 MAP6 MAPK4 MARK1 MAST1 MATN2 MBNL3 MBOAT2 MCAM MDGA1 MEDAG MEFV MEIS1 MEIS2 MEST MET MFAP4 MGAT3 MGAT5B MICU3 MID1 MIF MKI67 MLC1 MMP1 MMP17 MMP24 MN1 MORC4 MOXD1 MPP2 MRC2 MSI1 MSX2 MT1G MT1H MT1M MTCL1 MX1 MX2 MXRA5 MXRA8 MYBL1 MYBL2 MYCN MYH10 MYLK MYORG MYRF MYT1 NALCN NAP1L3 NAPA NAV2 NCAPH NEDD9 NELL2 NES NET1 NEURL1B NEURL3 NEXN NFASC NFIA NHERF2 NKAIN4 NKX2-1 NLGN4X NLN NME1 NMI NNAT NOVA2 NPNT NPPB NPTXR NR2F1 NRCAM NREP NRG3 NRGN NRK NRXN2 NRXN3 NSG1 NSG2 NT5C3A NT5DC2 NTN4 NTRK2 NTRK3 NXN NXPH1 NYAP1 NYNRIN OAS1 OAS2 OAS3 OASL OBSCN ODAPH OLFM1 OLFM2 OLFML1 OLFML2A OPCML OSBP2 OSR1 OTX2 P3H2 PABPC4L PAK3 PALM PAPPA PARP12 PARP15 PARP9 PAX6 PBX1 PCBP4 PCDH10 PCDH18 PCDHGA11 PCDHGC3 PCLAF PCYT1B PDE1C PDE5A PDGFRA PDGFRB PDGFRL PDLIM1 PDLIM2 PDLIM3 PDPN PDZD2 PEG10 PGF PHLDB2 PIANP PIEZO2 PIMREG PITX1 PKD1L1 PKD2L1 PKMYT1 PKP2 PLA2G2D PLA2R1 PLAT PLCE1 PLCH1 PLCH2 PLEKHB1 PLEKHG4B PLPP2 PLPP4 PLPPR3 PLXNA4 PODN POLQ POSTN POU3F2 POU3F3 PPBP PPFIA4 PPP1R14A PPP1R9A PPP2R2B PRDM16 PRICKLE2 PRKCZ PROM1 PRR5L PRSS23 PRTG PRUNE2 PSD PSTPIP1 PTGIS PTHLH PTK7 PTN PTPN14 PTPRF PTPRS PTPRU PTPRZ1 PTX3 PWWP3B QNG1 RAB3B RAB3C RAB6B RAC3 RASD2 RAVER2 RBM20 RBPMS2 RCAN2 RCVRN REEP1 REEP2 RGMA RGS16 RHPN2 RIGI RIMBP2 RIMS1 RIMS4 RIPOR2 RND2 RNF128 RNF150 ROBO2 ROR1 RORA RPL7A RSAD2 RTP4 RUFY4 S100Z SACK1D SACS SALL2 SAMD9 SAMD9L SAPCD2 SCARA3 SCD5 SCG2 SCHIP1 SCN3B SCRT2 SCUBE3 SDK1 SDK2 SEC14L2 SELENBP1 SELL SEMA3E SEMA3F SEMA4A SEMA5A SEPTIN4 SEPTIN5 SERPING1 SERTAD4 SETBP1 SEZ6 SEZ6L SFRP1 SH3BP4 SH3RF2 SHANK1 SHC3 SHCBP1 SHISA2 SHISAL1 SHROOM2 SHROOM3 SIGLEC12 SIX1 SIX3 SLAIN1 SLC12A8 SLC16A4 SLC16A9 SLC1A1 SLC1A2 SLC22A17 SLC22A3 SLC29A4 SLC2A5 SLC35F1 SLC38A4 SLC39A10 SLC44A5 SLC47A1 SLC4A3 SLC4A4 SLC6A1 SLC6A12 SLC9A3 SLCO2A1 SMAD3 SMOC1 SNAP25 SNX10 SORCS2 SORL1 SOX1 SOX2 SOX6 SOX8 SOX9 SP110 SP140 SP6 SPEG SPOCK1 SPON2 SPTBN2 SPX SRPX SRRM4 SSC5D ST6GAL2 ST6GALNAC3 ST6GALNAC5 ST8SIA2 STAB1 STAC STAP1 STAT1 STMN2 STMN3 STMN4 STON1 STON2 SULF1 SULT1C2 SYNE2 SYNJ2 SYNPO SYT13 SYTL2 SYTL5 TAC1 TANC2 TAP1 TCEAL7 TDRP TEAD1 TEK TENM2 TENM3 TENT5B TGFB2 THY1 TIMD4 TK1 TLCD3B TLE2 TLN2 TMEM156 TMEM171 TMEM178A TMEM178B TMEM45B TMEM59L TMEM63C TMTC2 TMTC4 TNC TNFRSF19 TNFSF10 TNFSF13B TNS1 TOX TOX2 TOX3 TPBGL TPST1 TREML4 TREX1 TRIM2 TRIM22 TRIM55 TRIM58 TRIP13 TRO TRPA1 TRPM8 TSPAN18 TSPAN2 TSPAN7 TTLL7 TUB TUBB2A TUBB2B TYMS TYRO3 TYRP1 UACA UBE2L6 UBL4B UNC5C UNC5D USP18 VAT1L VAX1 VCAM1 VCAN VENTX VNN2 VWA1 WDR86 WNK2 WNT7A WNT7B WT1 WWTR1 XAF1 XKR7 ZIC3 ZNF132 ZNF300 ZNF366 ZNF423 ZNF528 ZNF596 ZNF69 ZNF717 ZNF853
Column: ncomms15013-s11.xlsx-SupplementaryData10-Supplementary_Data_10_Genes_differentially_expressed_due_to_infection_in_IRF5-_-_compared_to_parent_KOLF2_cells
Caption: Supplementary Data 10Genes differentially expressed due to infection in IRF5-/- compared to parent KOLF2 cells

Paper: PMC5414054
